Source: Rummagene, which extracts columns of genes from supplementary tables. Genes are given as human symbols even where the study used another organism, and not in the table's order.

Genes (5): IL10, IL6, MUC2, RPL32, TJP1
Column: ADVS-9999-e76585-s001.docx-2-Gene_name; ADVS-13-e76585-s002.docx-2-Gene_name

Paper: PMC13379261
